Paper: PMC8606207
Source: Rummagene, which extracts columns of genes from supplementary tables. Genes are given as human symbols even where the study used another organism, and not in the table's order.

Column: MGG3-9-e1808-s001.xlsx-Supplementary_table_1-HCM_associated_genes
Caption: HCM according to the OMIM database and ClinGen resource (Rehm et al., 2015) (Table **S1**)  Table S1‐S3  Click here for additional data file
Genes (9): MYBPC3 TNNI3 ACTC1 TNNT2 MYL3 TPM1 MYL2 PRKAG2 MYH7

Column: MGG3-9-e1808-s001.xlsx-Supplementary_table_1-Unnamed_3
Caption: HCM according to the OMIM database and ClinGen resource (Rehm et al., 2015) (Table **S1**)  Table S1‐S3  Click here for additional data file
Genes (16): TCAP NEXN KLF10 MYOZ2 MYPN RYR2 MYLK2 MYH6 ANKRD1 PDLIM3 VCL MYOM1 TRIM63 CALR3 TTN OBSCN

Column: MGG3-9-e1808-s001.xlsx-Supplement_table_2-Gene
Caption: HCM according to the OMIM database and ClinGen resource (Rehm et al., 2015) (Table **S1**)  Table S1‐S3  Click here for additional data file
Genes (11): VCL MYL2 TPM1 MYBPC3 TTN MYH7 MYL3 MYH6 LDB3 ACTN2 NEXN
